Source: Rummagene, which extracts columns of genes from supplementary tables. Genes are given as human symbols even where the study used another organism, and not in the table's order.

Genes (109): ADAMTS13, ADAMTS16, ADAMTS18, ANGPTL6, ANXA2, AOC3, APCS, BCHE, BMP5, BMP6, BMPER, C1QTNF2, C6orf58, CCBE1, CCL23, CD160, CD6, CER1, CETP, CFHR4, CFI, CFP, CHL1, CHRD, COL15A1, COL6A6, COLEC10, COLEC11, CPB1, CRHR2, CXCL12, CXCL3, DEFA6, DEFB106B, DEFB125, DEFB126, DKK3, DPT, ECM2, FBLN5, FCN1, FCN2, FCN3, FGA, FGB, FGF20, FGF5, FGFR2, FGFR3, FOLR2, GDF7, GH1, GLIPR1L1, HAMP, HHIP, IFNA16, IFNK, IFNW1, IGFBP3, IGFBPL1, IL17C, IL22RA2, IL25, ITLN1, KLK11, KLK6, KLKB1, LAMA1, LCAT, LIF, LIPF, LY6K, LYZL1, LYZL4, MMP19, MUC16, NAPSA, NOG, NPW, OIT3, PAPPA, PCSK2, PDYN, PLA2R1, PNLIPRP1, PPBP, PRB1, PROS1, PSG9, REG1B, RNASE8, RSPO3, SEMA3D, SEMG2, SFTPA1, SIGLEC6, SRPX, TEK, TLL2, TNFRSF18, TNFSF15, TSHB, TUFT1, VSTM2A, VWC2, WFDC10A, WFDC6, WFDC8, WFDC9
Column: mmc8.docx-4-Gene_Symbol

Genes (22): ELF3, FOXD3, HNF1A, HNF1B, IRF1, NFIB, NFIC, NFIX, OSR2, PHOX2A, PHOX2B, PROP1, PTF1A, RREB1, SNAI3, SPI1, STAT6, TP73, ZNF135, ZNF136, ZNF384, ZNF460
Column: mmc8.docx-5-Ensembl; mmc8.docx-5-Factor_name

Paper: PMC12651841
